Paper: PMC7176595
Source: Rummagene, which extracts columns of genes from supplementary tables. Genes are given as human symbols even where the study used another organism, and not in the table's order.

Column: 395_2020_Article_793.nxml--ENSEMBLE
Caption: gene expression, human aortic smooth muscle cells (HAoSMC) were pre-stimulated with the endocannabinoid for **1**  List of AEA affected genesCCL1CASP17PELF3HAS3CD34AXIN2TMEM217FZD7RBM47GATMCXCL6TNFSF15AL356215.1CCL2HECW2-AS1RFLNAAC007068.1CDC42EP2APOL2ENC1CBR3
Genes (16): ENC1 CCL2 TMEM217 HAS3 ELF3 GATM CD34 CBR3 TNFSF15 CDC42EP2 RBM47 APOL2 FZD7 CCL1 AXIN2 CXCL6

Column: 395_2020_Article_793.nxml--Gene
Genes (17): AXIN2 CDC42EP2 CBR3 RBM47 FZD7 CCL1 TMEM217 CXCL6 CD34 ELF3 GATM APOL2 TNFSF15 ENC1 HAS3 CCL2 RFLNA
